Gene lists read by software from the paper's tables and supplementary files (Rummagene). Names were converted to human gene symbols, whatever the organism studied; row order is not kept.

Genes (6): F5, F8, F2, MAMLD1, F9, F7
Column: fmicb-14-1272916.nxml--Farm_Collected
Caption: (4), Newport (4), Saintpaul (2), Kentucky (1), Mississippi (1), Muenchen (1), and Typhimurium (1) (**Table 3**)  Bird Salmonella isolates are related to isolates from a variety of sourcesF5F1F2F8F18F9F26F7F23

Paper: PMC10662084
